Paper: PMC10101408 (part 2 of 2)
Gene lists read by software from the paper's tables and supplementary files (Rummagene). Names were converted to human gene symbols, whatever the organism studied; row order is not kept.

Column: pone.0284357.s004.xlsx-rmats-Unnamed_2
Genes (509): ARFGAP3, UCHL1, SLC67A2, PRKAR1A, MTERF4, AIFM1, MYO1F, ETV1, RBBP9, CDO1, CDHR3, TMEM63C, TCTN2, CEP164, ABTB1, MLH1, SPATA6L, HPS1, MRPS18A, FCSK, WSCD1, RHCG, CDH12, TCF7, NR1H3, ZNF610, DNAJC25, CELF4, CHD2, MPZL1, RPL30, RPS20, UBN2, ATPAF2, CCNK, EEF1D, FBH1, MAP2K4, PPOX, MOCS2, PIK3IP1, HNRNPH1, VLDLR, KSR1, JKAMP, CEP63, DNMT3B, SLA, FDXR, TEX2, EIF4G2, MPRIP, ICMT, ATG5, TYK2, GUK1, SETD5, RPL13A, NCS1, SLC35A2, DZIP1, PCK2, CTNND1, SLX9, DNAJC19, GIT2, PUS10, VCPKMT, LOC112694756, BAZ2B, PTMS, OGDHL, POLM, MNAT1, PHYHIP, C8orf34, RIC8B, INTS13, DCUN1D4, TMEM150A, KHDRBS1, KCTD17, EOGT, STRAP, WDR36, SNX22, TBC1D16, MUTYH, NRXN2, ATP9A, HMGN2, CHRNA7, TMEM106A, MAPKAP1, AARS1, EYA1, CCNT2, SPIN3, AP1S2, ATG4D, TMSB4X, TUBA1B, COL1A2, ZNF638, BCAS3, OPA1, CCDC57, SPHK1, GIGYF1, RPL19, GIGYF2, AGTPBP1, SLC2A4RG, SRP72, CEP104, GCNT1, CPT1C, RTN3, RWDD1, TANC2, MLST8, ADAM15, ZNF160, SKP2, ZNF681, TCF4, MAP2, DNAL1, APBB3, RRAGB, DOK3, MLIP, OAS3, MBOAT2, C2CD5, FGFR1, UNC5A, MSANTD1, DCTD, GALT, GLS2, SLC29A1, PARN, ATR, KRABD2, COL20A1, DNAJB6, XYLT2, FAXDC2, RAP1GAP, KDM6A, SETD2, MECR, IL17RA, CEP126, NCAN, KCNMA1, RPGRIP1L, HAUS7, PPM1M, SORBS2, PKMYT1, UNC45A, SRPK1, TUBGCP2, HINT1, TMEM45A, SYVN1, ATP5MF, GAA, TRIQK, MTHFD1L, EIF3E, P2RX5, ZNF254, CTSK, PTGR2, CENPL, EPS8, ERG, CACNA1D, ZNF839, MS4A7, DDX3X, FCF1, EDN2, TNC, CAMK2G, WASHC5, AGPAT3, IGSF9B, SORBS1, KCNJ3, CXXC5, SNRNP40, TTLL7, TONSL, IRF1, DOCK7, CCDC191, PXYLP1, NUDT22, PFKM, BCAS1, MICAL1, MXD1, HDAC2, ACTB, RYR3, OGA, ITM2C, SRP19, TCF7L2, DYNC1I2, ZNF532, MTA2, ST7L, SF3B2, PYCR2, NDOR1, ZNF214, USP21, ATP5F1C, ARID3B, CDK10, WSB1, ACBD4, PRRC2B, POLD1, LRRC8B, EML5, MEAF6, SEMA4D, APC, MAOA, PRDM8, COQ8B, DGKA, TCEANC, DDX55, ADCYAP1R1, POLG, NT5C3B, NKTR, ZNF419, EEF2K, SZT2, ARHGEF7, ADGRG2, XPNPEP1, FAM151B, HNRNPA1, MORF4L1, CACNB3, CLN3, DYNLL1, KCNT2, TVP23C-CDRT4, PTPRZ1, ZBTB49, CFAP20DC, USP54, DAPK1, PHYH, WDR45, RUNDC3B, PTMA, GIT1, MIOS, UBA2, ETFDH, SUSD1, OSBPL7, ZNF711, HIVEP1, IL17RB, CRPPA, INPP1, TCEA1, HSPA5, RPS24, CLPTM1, ZMYM6, N4BP2, CHRD, AHDC1, PLEKHB2, NUDT7, DDR1, RALGPS1, ANP32E, STK36, AP3S2, LMO3, ELN, RNF181, ZNF573, BIN1, CACTIN, SOX5, PARG, HTT, HSP90B1, ZNF548, LAMA5, SCLY, EIF4G3, POLR1A, KCTD10, BSDC1, MTMR2, STAC, SYBU, DAG1, IQSEC2, TMEM116, LARP1, MSL3, BMAL2, YWHAE, INTS12, OBSL1, CCDC91, ADGRG6, ZNF28, TIMM44, RHBDD1, MTSS1, UBE2G1, LMNA, HACE1, SCARB2, SH3YL1, MICALL2, LDLRAP1, ENGASE, IPO7, ZNF226, ANKRD39, SLC25A3, ELMOD3, ST3GAL3, MOK, LRRFIP2, FANCB, ZKSCAN3, CLHC1, MCEE, HYCC1, SIGMAR1, CDAN1, RUSF1, SYCP3, NUCLEOLIN, HMGN1, SF1, PAAF1, LRRFIP1, POLR3GL, GALNT7, NSUN7, ZMYM5, DBN1, LRR1, PRPSAP2, ALKBH6, SLC25A36, SERF2, RBBP6, CHN1, NECAP1, DNAJC27, PGS1, FLVCR2, DHODH, MYRIP, GRIP2, CMTR2, ILK, GOLGA4, ACAD9, SPIDR, CCDC175, FLVCR1, SAAL1, HDAC10, GRB10, TRMT11, NDUFA5, USP45, TUBGCP6, G3BP2, OCIAD1, TXNRD3, ABCA3, EIF5, IFT122, CLSTN1, THBS3, PSMC5, TNFRSF4, PRDM4, RPS6KA3, RNF215, AKT3, PAQR6, TECTA, RPS8, CYBC1, NRIP1, JMJD8, AHI1, LAMP1, FAAH, BORA, LMTK1, LMO7, ADCY6, HYOU1, HSF4, CLASP2, FYN, DDX5, ENOSF1, ZNF585B, ZNF275, TTC31, MAP9, KMT2B, TYMP, VSIG4, LATS1, MINPP1, RABGGTA, ZNF615, MRPS25, KCNG1, SIPA1L1, CARS1, AMDHD2, HP1BP3, EVI5, PRUNE2, ZNF717, JAKMIP1, TIA1, SIRT7, ITIH4, STK38L, CCNDBP1, TMEM91, DST, ZC3H7B, CD34, LOXL2, KIZ, MAP2K5, TSLIG1, PUM1, UBAP2, PCBP2, CADM3, WTAP, IKBKB, PALM2AKAP2, TIAM2, MAP4K2, PLEKHA5, CDK20, GPCPD1, YEATS2, AGAP6, SENP7, ZNF618, C20orf96, CAPN10, TXNDC11, CROCC, PIP5K1B, CACNA1G, PDXK, RFX2, HNRNPA2B1, ASPM, SMARCE1, FOXM1, PLAGL1, SLC33A1, EIF4A1, MARK3, BECN1, FSCN2, DUSP22, IFI6, ENAH, GABRA3, PNPLA6, G3BP1, ALKBH1, KDM2B, PKNOX2, ECPAS, FAM13C, MYO15B, SLC3A2, CRYZL1, PFDN5, PABPC1, RIPOR1

Column: pone.0284357.s004.xlsx-microexonator-Complexity
Genes (6): KRT10, KRT1, KRT3, KRT4, KRT5, KRT7

Column: pone.0284357.s004.xlsx-microexonator-gene_name
Genes (103): BBLN, PRKACB, EIF4G1, MTCH1, GOLGA4, ZFYVE27, NDUFA10, AGRN, DCTN1, NRXN2, SHANK2, MACF1, MON2, PPFIA3, MYL6, ZDHHC15, APBB2, ERC1, L1CAM, DDX46, DIAPH1, SRPK2, CPEB4, TSLIG1, NAP1L1, DOCK4, KSR1, RAB11A, EYA3, MAPK8IP3, PKD1, NFASC, HUWE1, VAV2, HMGN2, SHANK1, SMAP1, MXD1, DOCK9, ARRB1, ITPK1, DST, MYO6, ARVCF, GOPC, CLASP2, PHACTR4, ARHGAP21, MEF2D, RIT1, CSNK1G3, ABLIM3, MEAF6, ATL1, RPS24, PCDH11X, EWSR1, ELMOD1, DOCK7, STAT3, FRYL, ITSN1, CUTC, ANKRD36, PSAP, PTPRD, SH3GLB2, HERC3, SORBS1, STRADA, TP53, CACNB1, AXL, RAPGEF6, UGGT2, FBXO25, XPO1, NRG1, ANKRD36C, ZBTB18, TMEFF2, NRP2, PRKD1, SLC43A2, SRSF1, ADGRL1, PHF21A, MTF2, MAPK12, NRXN1, AP1S2, SSBP4, FAM168A, RPS11, C18orf21, PTK2, NKTR, ACLY, PTPRS, RIMS1, CORO1C, NRCAM, KIFC3

Column: pone.0284357.s005.xlsx-vast_tools-GENE
Caption: predicted 537 events (from 356 genes), and rMATS predicted 1100 events (from 865 genes) (**S2 Table**)  Alternative splicing events predicted to be altered by ethanol in the human embryoid bodies differentiation dataset.Datasheets including VAST-TOOLS, rMATS, MAJIQ, Microexonator and Gene Ontology results.(XLSX)  Click here for additional data file
Genes (106): MRPL22, TBL1XR1, THYN1, CAMLG, CPSF7, SMC1A, TSLIG1, SRSF11, HMGN4, ATP5MF, PHPT1, SLC3A2, CLSTN1, CAMTA1, PIAS1, HNRNPD, SMARCA1, ZFP36L1, PLP1, FAN1, AURKA, ZRANB2, ING4, HNRNPR, ARGLU1, TCERG1, SMIM7, PKIB, STX3, DGCR6L, H2AC6, FANCI, TSPAN17, GPS1, VASH2, ITGB3BP, UQCRH, ATRAID, EYA3, PIP4K2B, ZNF138, GIPC1, HMGN2, PTCD3, PRODH, HNRNPDL, OS9, MCFD2, NSMCE2, CYRIB, PGK1, MRPL42, CIRBP, SMARCD1, CZIB, TFAP2A, SPTAN1, PRPF40A, ADPGK, IVNS1ABP, DEPDC1B, REXO2, JKAMP, KDM5C, MTRR, PPP4C, USP33, DGUOK, PARL, EXTL2, NOL9, ALDOA, EIPR1, PIGU, FGD4, COPS2, EPS15, RBM14, NOLC1, ATP11B, TMEM59, H4C14, GMNN, MACROH2A1, SNX27, PDXDC1, FRG1, CAP1, TRPC4AP, DDX17, RBIS, DMKN, SEC61G, INIP, RAB6A, STARD4, RBM39, CPSF6, GANAB, OPA1, SRSF10, NAT9, FLVCR1, NFE2L1, WSB1, CHEK1

Column: pone.0284357.s005.xlsx-majiq-gene_name
Genes (334): NONO, EIF4A2, LUC7L3, SMARCD1, GATD3, SRSF10, DUSP3, ANO6, SHISA5, FASTKD4, NCBP2, NRSN2, EXTL3, SLC5A6, VASH2, ATP5F1B, ORMDL3, USP10, SEPTIN11, MRPS16, USP39, PAFAH1B1, PCBP2, SOCS2, NDUFA12, ACTB, AP3S2, TSC22D1, MRPL49, RTL8C, STIL, CSDE1, BCL2L2, MYL6, POMGNT1, DHCR24, CHN1, PEX19, MCM4, MRPS27, TTC14, LRP8, MED1, CLDN6, YARS1, TULP3, COG1, RO60, JTB, APRT, CKB, NECAP2, ICMT, MKKS, TOP2A, KCTD7, MECP2, SRSF1, ARCN1, USP13, NCK1, WDR45B, ATF4, CXCL12, RBMX, TMEM214, M6PR, BIRC2, KDM1A, CCDC88A, TMEM250, NAXE, SENP5, PGM3, EIF4H, ZDHHC20, USP34, RPL7L1, UBE2D2, CANX, ARL2, DSN1, RAB3IP, PIN1, TMEM259, ADM, MSH2, RPS6, SNX9, COX10, POLDIP3, CD164, UGP2, B2M, CLDND1, TUBA1B, GUCD1, SRRM2, SKP2, TSPAN18, SKIL, PGK1, HP1BP3, MED28, RABGGTB, GLIPR1, CTTN, RPA2, AUNIP, WBP2, LARP7, NOP9, TCEAL8, KPNB1, EIF1, FGD4, RACK1, TAF1D, MRPS7, EEF1A1, FUS, OAZ1, CEBPZOS, FAM219B, CD46, CLIC4, RBM4, SUMO1, RNF185, NMT1, PSME3IP1, SAMHD1, SNX12, PTPRZ1, HNRNPA2B1, CHTF8, RPS23, WTAP, JPT2, PHC1, LDHA, DEPDC1, PTAR1, MRPL42, TARDBP, HNRNPA1, SLC3A2, NR2C1, SFPQ, RCC2, RAP2C, CELF1, ZDHHC18, SF3B1, XPO1, ZFP36L1, RPL31, GTF3C4, TMEM170A, ATP5F1A, EEF1B2, METTL13, DDIT4, CS, EIF4A1, SNRPB, REST, LASP1, TPI1, ARF3, QSER1, URI1, DDX42, APH1A, FGFR1, MRPL30, HNRNPU, CANT1, SOD2, RPL11, PHF23, HNRNPDL, PSMA4, HDGF, FAT1, UBB, MAZ, RDX, PABPC1, DEGS1, SLC25A26, QRICH1, TBL1XR1, SHC1, ADAR, HSPA9, RBM39, NCLN, MMACHC, USP22, APLP2, DDX3X, OAZ2, BCLAF1, TRAF4, GRB2, RPSA, SC5D, SRSF2, VAT1, CTDNEP1, RRBP1, DCAF8, CBS, ITFG2, NARS1, SGTA, NUDCD3, ARID3B, MCL1, CCNG1, RASSF8, TAF7, CCDC18, ACTG1, NSD1, CAND1, ARF6, CTNNB1, TLE5, TXNDC12, SRSF11, PRKAR2A, PRR11, DHFR, RPL10, NAPA, ATP5MC3, RPS2, MLEC, CKAP2L, CDV3, ENO1, CRKL, DEK, HM13, PFN2, RPS3, CALR, LIN28A, OTX2, RCN1, CORO1C, SURF4, PPT1, PUS7L, NAP1L1, FEM1B, GARS1, HSPA8, DPPA4, CLTC, KPNA3, PHB1, OTUB1, MRPL35, ZDHHC7, SSR1, CRK, G3BP1, FLNA, HNRNPH1, ACOX1, CCS, ELOF1, HLTF, GLMP, FNBP1L, PPP1CC, COPS7B, RPL17, NFE2L1, FEN1, DHCR7, EIF3I, MAGED2, CHAC1, CAPNS1, KXD1, N4BP2L2, SRSF7, RPLP0, OS9, PPP2CB, SLC2A3, CNIH4, RPL8, SRSF5, HMGN2, YWHAZ, MAN1A2, GPX8, RBBP4, PNISR, ZNF480, EIF2AK1, NOLC1, HYOU1, MED18, H3-3B, EIF5, PPP1R15B, GINS1, ENOSF1, VCP, MCRIP1, PYCR1, PHGDH, FBXO34, TRIM28, RSRP1, AP2M1, DCAF7, PBX1, LBR, FKBP4, TPM4, PSMD11, TRIP13, NGRN, LOC102724560, RPL41, RPL27, EIF4G2

Column: pone.0284357.s005.xlsx-rmats-Unnamed_2
Genes (790): ANXA2, ZNF43, SS18, EMSY, JKAMP, VPS26C, TLE4, ZNF322, POLR2D, FIRRM, SUGCT, METTL23, STRADA, SETD5, MRNIP, ZNF17, EGFL7, TBCD, USP32, ACP6, SAMD4B, SMARCD3, MAPK12, ZNF507, MTMR3, MYSM1, PARP6, ST3GAL4, DARS2, CELF1, SPG11, MYB, FKBP11, CARD8, UBXN7, FAM193B, ABHD6, GOLGA3, CDCA7L, ZC3H11A, PCMT1, ING4, AKAP8L, DMKN, MRPL55, CDCA2, SIPA1L2, HNRNPA1, MTHFR, WDR26, TMEM222, AACS, JMJD8, TRO, CASP8, ZFC3H1, THAP9, PAQR3, RBM41, EIF3B, ALKBH3, WDFY3, DCTD, SEMA6D, PCBP2, CCDC91, IMMT, SPAG7, ARGLU1, EEF1AKMT2, PSTK, COQ6, FASTKD2, NKAPD1, SUGP1, TLK1, FST, FBXW2, SPATA6, PPP1R12B, RELA, SMG5, ATG16L1, DNASE2, CLCN5, SEC14L1, ZNF468, WBP1, TMEM127, IKBKB, STAG2, CDK13, ZNF461, BBIP1, TYW1, HYOU1, ACTR1A, NME1-NME2, CAMLG, BRAT1, SGCE, PGAP1, TBC1D7, UBE3A, BCAP29, ARHGEF6, DISP1, HNRNPA2B1, ZMYM6, GTPBP3, MGME1, OGT, CWC27, ZC3H13, SCPEP1, ACCS, PTOV1, DPM1, COPS7A, ZNF347, MTIF2, EEF2KMT, TYW5, TUBD1, JARID2, MEAK7, WDR73, SIRAL1, TAF1C, RPS6KL1, HMGN2, ALPL, IDE, EIF3E, DCLRE1C, TMEM120A, USF2, SYT14, PSME2, LMLN, KCNMB3, HUWE1, FDPS, TRPC1, USP33, RRM2B, MAPK8, EPN2, AMN1, VAV2, CIB2, ANKHD1-EIF4EBP3, IDS, CLK4, TARBP1, PAN2, NBPF3, PLAC1, BECN1, PTEN, CCDC74A, KLHL42, P4HA2, MTMR2, MIIP, PARL, ADAM9, TRDMT1, MYL6, MPHOSPH9, UHRF2, HNRNPLL, CPNE1, RNPEP, CDK10, PHACTR4, HAT1, SMNDC1, ZNF18, PGPEP1, ZNF415, BBS2, CSE1L, MED12, TOP3A, MKNK1, RBIS, ZNF711, RPS24, RPP14, CTNS, DTNBP1, MORF4L2, MBNL3, HAUS1, ELP2, MANBAL, PEAK1, FANCG, IRAK4, ESYT1, CCDC138, RPS15A, LETMD1, C9orf85, PCM1, TSPAN5, ZNF600, R3HDM1, CD99L2, CCNE1, TINAGL1, RBM39, THOC5, CEP295, PHF20L1, RMP64, ZNF888, CTBS, ALG13, GPAA1, SART3, LRSAM1, WRAP53, RNF111, ZNF266, RALY, PTPRD, ZNF681, STARD3NL, PUF60, MYADM, TMEM25, DLG4, CUL5, CDK19, G3BP2, MYCBP2, UBE2D1, CDPF1, CARM1, DNAJC13, ANK2, SPAG5, ELMO2, PDE7A, SLC25A16, SNX10, ZNF324B, TTYH3, TBK1, DSN1, NUDCD3, ZSCAN31, SIRT5, TRA2A, NDUFB5, METTL1, ITSN1, FBXW5, KIF23, FBXO11, BPHL, MRPS18C, PIH1D1, VPS13D, MTHFD2, VRK1, PTRH2, CDC42BPA, NOP56, KDM6A, DDIT4, PLS1, TBC1D5, ACSF3, TMEM9, UQCRH, TTF2, SLC71A2, TTC12, ASPM, PDCD10, PKD2, IVNS1ABP, DRC12, PDLIM7, TAF15, SRPK2, PDE8A, PTPRZ1, SALL4, KDM5B, CTPS1, TMEM126B, ANKRD36C, ARL16, NUBP2, SLC44A2, USP10, KIF17, DGLUCY, MECR, GBF1, SIK3, BBS1, ERP29, CEP57L1, ZNF317, EXOSC9, ANKRD13D, GIPC1, CCSER2, AMT, ARL6IP4, IPO11, RNF146, NISCH, CYP20A1, SNAP47, PFAS, GALK2, TAFAZZIN, SHMT2, FOXN3, SUN1, ABCD4, NDUFV3, TBC1D1, ANO5, TPRKB, DGCR6L, LSM1, ZNF76, DNMT3B, CC2D2A, NPHP3, ANKZF1, RUFY2, PTCD2, TRAPPC2, MKRN1, G3BP1, STX16, AP1B1, PLEKHG2, FANCL, BPNT1, ZNF473, ZC2HC1A, ZBED6, PHTF2, NUF2, GDI2, CLSTN1, KLRG2, GCDH, MBD1, ARHGEF11, SMC6, SNRPB, TRMT1, PBRM1, TMEM260, WDR27, RPL13A, LSR, NCOA7, BTN2A2, RRBP1, HMBOX1, EML3, SLC1A3, MYO10, HSPA9, SMCHD1, FBXL6, STAU1, SLC39A11, CAPRIN2, TIAM2, NDUFB3, TMC6, PHPT1, CREB3L4, NME4, NOL9, ERAL1, LPGAT1, TCTN1, ZNF189, SCOC, NAXE, STK16, NBAS, RNH1, RARS2, TRIML2, USP36, FAHD2A, MALT1, NELFE, DZIP3, RHOT2, PATL1, ECEL1, GABPB2, MAP2K2, PTPRU, AREL1, MTRR, ZNF253, DUSP22, MDM2, L1TD1, CWF19L1, ELOC, LARP7, HSD17B6, PRKRA, RB1CC1, RIPK2, ADAT1, YTHDF3, PHLPP2, DDX11, GALT, DCBLD1, MFF, DLG1, USP53, CACNB3, SEPTIN8, USP54, TMEM91, KAT6A, FIG4, NUP50, DDX17, RBM26, MEN1, OCEL1, NRP1, THBS4, TOP3B, EPB41, CEP104, LRIF1, PLA2G6, METTL8, MTDH, RPL10, EIF6, ATP5MF, KCTD9, TROAP, MUTYH, CRYZL1, FASTKD3, CPSF4, MLST8, TARS2, XRRA1, PICALM, HNRNPC, SORBS2, RET, SRGAP2, USP19, ZNF620, APAF1, AMPD2, KIAA1191, ARFGAP3, ENTPD6, WARS1, ZNF519, PRPF40B, PPM1K, SEC24C, SELENOS, THEMIS2, CCNJ, SSBP2, PDSS1, RAMAC, PLD3, PRC1, SLC25A40, DDX50, TRNT1, RRP8, PIP4P2, FOXM1, NSUN3, RCCD1, PCNX1, MYH10, RMND5B, ADHFE1, MEF2A, SZT2, NAA16, TRPT1, RHBDD1, TOP6BL, RAD52, NPRL2, SLC29A1, SYNJ2BP-COX16, RSRP1, STAT6, ELP3, NAP1L1, SDR39U1, GPC3, PNPLA8, UBXN11, MPV17, FKTN, KMT2C, CFAP68, PAN3, CACNB4, TIMM17B, LLGL2, PSRC1, SLMAP, OFD1, ZNF652, PDE9A, ERP44, TBC1D32, MBTD1, SLC10A7, LYRM1, CENPK, E2F6, POU6F1, PDCD6, SLC2A3, PPP2R5C, LMF2, MRPS25, ITGB1BP1, YAP1, SLC37A3, GLS2, DEPDC1, ITGA2B, INPP5J, PIGQ, AZIN1, NIT1, GYG2, CDK7, SEC24B, ZNF92, NOS1AP, EDC4, GTF3C2, ADA, MLLT10, ZNF611, STX10, AARS1, CIMAP3, COPS3, TSEN2, ARSA, RPL17, RAD54L, CYB561D1, PKM, LRP8, REEP2, RAD1, GAS2L3, POLDIP3, FSAF1, UBR5, HNRNPH1, SLC25A19, SFI1, ZFAND1, CCDC28B, C5orf34, CYBC1, ZNF561, MCFD2, NPM1, SENP7, BCS1L, REXO2, MTMR14, FYRD1, TSLIG1, SUPT16H, PRDM2, DCUN1D2, TMEM94, IRF3, CCDC66, CDIN1, JMJD7-PLA2G4B, LUC7L3, KIAA0586, DDX3X, CS, MAP3K7, VEGFA, COX7A2, ZNF195, OXSR1, FGFR1, ADAM22, PRKDC, GINS3, ABI1, ZYG11A, CAMSAP2, BTBD2, MTX2, MRPL22, ZDBF2, PDPR, LIAS, APTX, MSTO1, ACO2, TANK, ALG9, CUL2, MAP3K8, ZNF875, SEPTIN7, PPIL2, THOC6, ERBB2, RETREG3, LMF1, PPIA, CMTM7, CSAD, RRAGD, SYVN1, BMAL1, CCDC169, STX2, FOXP1, CCDC150, TRIP12, IFFO1, EWSR1, SUGT1, MIA2, WSB1, SRSF2, MYBL1, SSH3, RYK, TEFM, MRPS18A, FSIP2, ZNF7, ECT2, AP3S2, ROBO1, TSLIG3C, DMTF1, SCN8A, DHX30, PILRB, DDX41, XPO4, BROX, PRR13, PHF3, CIT, FKBP1B, BAP1, UBE2J2, FGFR2, LRP1, APBA3, UPP1, ALDH1L2, ZNF608, C5orf22, HTRA2, TPD52L1, ZMYM1, PKIB, BRD4, RAP1GDS1, PHF8, TEPSIN, USP35, CSDE1, ZNF598, CTNNB1, OTUD3, MCM8, IQCC, IST1, GRN, NEK3, RNF126, HNRNPA3, NVL, PNPT1, POLR1C, RPS3, CHD1L, RXYLT1, PLAG1, GEMIN8, ITGB3BP, BACC1, ATG4D, MTA1, GOLGA8A, FLVCR1, SNAP23, MAPK7, DNAJB14, VPS54, PPP1R7, AKAP7, ODF2L, CENPT, TOMM7, ARMC10, ATRX, AP3D1, CD40, ZNF654, PHKG2, ASAH1, PTPN2, TMX2, STAMBP, LCOR, SEZ6L2, DNAJC19, KAT8, PALS1, ZFYVE26, MCF2L2, PARPBP, GTF2H2C, ABCF3, ZBTB7B, CNDP2, CTSB, SEC31A, KTN1, IQSEC2, DYRK1A, MARK3, TUG1, C6orf62, AKAP11, RWDD3, PUM2, AP1G2, TRIT1, SRRM1, CPLANE1, SEMA6A, IFT172, ELMOD3, TBCA, GPC2, PEX5, TXNDC11, BBX, TIMM50, POC5, DOCK7, HACE1, ITPA, BTF3, ST7L, EIF4B, TBCEL, ZNF852, ARHGAP12, POLE2, CEP97

Column: pone.0284357.s005.xlsx-microexonator-gene_name
Genes (11): DNM2, CLTC, PPP3CB, DOCK7, RPS24, PKM, SENP6, AP1B1, ANXA6, PICALM, CLASP2
